Gene lists read by software from the paper's tables and supplementary files (Rummagene). Names were converted to human gene symbols, whatever the organism studied; row order is not kept.

Genes (5): TLR3, TLR9, TLR4, TLR7, TLR2
Column: fimmu-16-1581571.nxml-Table_1-TLRs

Paper: PMC12174051
